Paper: PMC10036554 (part 4 of 7)
Source: Rummagene, which extracts columns of genes from supplementary tables. Genes are given as human symbols even where the study used another organism, and not in the table's order.

Column: 41467_2023_37353_MOESM10_ESM.xlsx-Sheet1-Unnamed_72
Caption: used for each cell class at each classification layer are provided in Supplementary Data **7**  Supplementary Dataset 7
Genes (131): ARHGAP18, GSE1, MLF1, TPM1, PLOD3, SLC5A3, POLB, CALD1, CCN2, EDIL3, ARF5, ZWINT, CEP78, ACP2, TUBA1A, APOE, CCNYL1, MAGEA4, CITED4, EPHB2, MCTP2, AFAP1, TLE4, ABHD2, CD82, TPM2, TXNIP, RBM47, PSMB8, GGA2, TNS4, EHD2, MLLT11, RMI2, NCF2, SPP1, MUC1, PEG10, APOC1, CHL1, TENM2, DHRS3, LSR, NEXN, RAI14, CAPNS1, PARD6B, PDGFC, CD79A, CAPRIN2, NUP155, GPX3, LAMP5, GFUS, DPYD, MINDY2, PMP22, NMB, AOAH, RAB3IP, IKZF1, RAMP1, LYN, EMP3, TRIM16, FZD2, CTSA, TRMT6, ATP6V1B2, LSM5, ARHGAP27, APOD, PLTP, DERL1, IGFBP5, PTPN14, OFD1, HEBP2, IFI44, SLC27A5, PPP1R14A, H1-1, NGFR, NUSAP1, SPOCK1, S1PR5, PDAP1, BRI3, RHEB, RTN1, ARID5B, KLF5, CD69, XBP1, PRR16, PLP1, TFDP2, NRP1, CCM2, EGLN3, PLEKHA5, PRADC1, POLR3H, ABCC3, CSAG1, ZG16B, LTB, RHOB, ASCL2, MIDN, PLVAP, LAGE3, ICA1, CAPG, WWTR1, SEPTIN1, ARL14EP, RGCC, GNG11, SOX9, SERPINB5, XAB2, NT5E, MSI2, CDH1, NOTCH4, H1-5, C11orf24, PRDX4, PHEX, FCHO1

Column: 41467_2023_37353_MOESM10_ESM.xlsx-Sheet1-Unnamed_73
Caption: used for each cell class at each classification layer are provided in Supplementary Data **7**  Supplementary Dataset 7
Genes (130): ADISSP, PILRA, ZNF787, PON2, TLCD5, ITGB4, TRNP1, GDF15, CRYZ, RNF43, COL1A1, RHBDD2, ASIP, GJB3, P4HA2, NREP, IRX5, VSIR, TGFBR3L, CBY1, TSPYL2, CDH11, MAP3K8, BIRC2, CFAP251, TYROBP, BNIP3, BTC, FHL1, CYC1, BST2, MEI1, LRRC61, POP7, RGS20, CDC42EP3, OAF, NES, SMOC2, ZYX, UTRN, PLIN2, DECR1, USH1C, COL6A1, SPN, DTWD1, GPRC5A, FBXO8, TCEAL9, CORO2A, HSD17B1, ABHD2, NF2, LOXL1, PPP2R2B, CREB5, TFPI2, PLD4, AKNA, TPST2, LY96, CLU, EGFR, CDKN1A, CD82, DZIP1, MYO1G, COL5A2, MAL2, TENM2, S100P, CREM, CDKN1B, DNAJC3, TUBB6, SNCA, ANXA3, RGS16, MT1A, FBLN2, PLP1, POU2F2, HMGB3, TP53I11, BCAM, SPRY1, PCSK1N, CD36, EVA1A, POLD2, CFD, CEP78, FERMT1, FAM229B, STARD10, LYN, IFI27L1, NELL2, MLPH, MRPS33, NR1H3, MRPL21, COL1A2, SLC35E3, RAC3, LAMA4, PTPN14, CENPF, TMEM158, EMB, TRIAP1, SGK1, LZTS1, PSMB9, TRIB1, PRAME, CKB, GPM6B, PPFIA3, SPP1, CDH13, MAN2A1, LOXL3, BEX4, SATB2, LOX, ZWILCH, SMS, PRKCB

Column: 41467_2023_37353_MOESM10_ESM.xlsx-Sheet1-Unnamed_74
Caption: used for each cell class at each classification layer are provided in Supplementary Data **7**  Supplementary Dataset 7
Genes (125): CRELD2, NANS, PCBD1, HTATIP2, PMEL, NAMPT, RBPMS, NCF1, KLF5, ST14, UNC13D, EIF4EBP1, RIOK3, RALA, PRDX4, CDH1, AKR1B10, LTBP3, MAP1A, PDCD4, GNG4, ARPC1A, PCBP4, CCT6A, SLC39A4, MRPS30, GNG11, GPSM3, GMFG, CAVIN3, FUOM, GALNT1, GFRA1, MGMT, MSI2, PLOD2, PHEX, OAF, FGFR1, MME, FABP5, NEXN, FBXO32, GPR160, BIN3, PROM2, PGM2L1, SOD2, CEP78, C8orf88, L3HYPDH, RHEB, EHF, LOX, THBS2, SPATS2L, PLAT, GJA1, S100A16, RGS20, ITPR1, ELK3, CUX1, TRIP6, EIF2AK4, HOXC6, RAB11FIP1, SERPING1, CCN2, ARID1B, SIX1, UQCC5, PLIN2, THBS1, GPX2, OGT, ENDOD1, TEAD2, SLA2, GAS6, CCND1, RAB27A, TSPAN33, S100A9, NME2, HELLS, SLC20A2, MALL, DDR2, TFPI2, EIF5AL1, NAA10, PLCG2, SPOCK1, ESRP1, NCF4, SCRN1, VWA1, COL8A1, ABCA8, SYNE4, THOC3, CAPG, NAV1, SLC48A1, SPIB, PTPRF, CLIC3, ATP10B, PLCD3, ACTN4, TAGLN, ITGAL, KLF10, CBS, WNT7B, CSF2RA, DHRS3, MT-ATP8, UCHL1, CDKN1A, RESF1, DUSP23, TUSC1, MAK16

Column: 41467_2023_37353_MOESM10_ESM.xlsx-Sheet1-Unnamed_75
Caption: used for each cell class at each classification layer are provided in Supplementary Data **7**  Supplementary Dataset 7
Genes (126): EPS8L2, SERPINE1, CD40, FUT8, HMGB3, HLA-DRA, COL9A2, SLC7A11, EML4, IRF8, FBXO8, RRP36, GRINA, CCDC68, APOC1, ATXN1, SELENOM, SMS, TLCD1, PDAP1, MIMS2, FGL2, NUPR1, SLIT3, MYBL2, RAMP1, DIAPH3, SRGN, MAPK13, SFT2D1, LYPD1, RAB13, GAMT, PYGB, CCNB1IP1, SLC20A2, FADS2, SPON2, CIITA, CRIP2, SNAP29, PIM1, ASPH, HOMER2, CTTN, NRGN, OGT, STK38L, CST6, GLIPR1, LAMA3, PPP2R2B, ENHO, MEIS2, ARL5B, ARHGAP32, PNRC1, ADGRG1, BCAT1, IFITM1, CXCR3, RXRA, S100P, ZFAT, BLM, ETV6, MACROD1, MCM7, CYGB, RAB3B, MFHAS1, DSC3, TOMM34, CANT1, CCN2, GPNMB, LOXL2, AP1S2, SLC35A3, NDUFAF6, S100A14, DDX3Y, RASIP1, WWC2, FABP5, TBXAS1, POPDC3, TMED10, ST6GALNAC4, UACA, UPP1, THBS1, DUSP4, TRIB3, SYK, MS4A4A, BEX1, SORD, BIRC3, PRSS3, TESPA1, TCEAL9, SGK1, SMIM5, AOAH, PDK4, TSPAN14, ZNF467, ARSA, GLG1, PTPN14, PKP3, EFNB2, SERINC2, GDF15, PYROXD1, PLEKHF2, PMP22, PLAU, SPDL1, TGFB1, PLOD2, SMIM22, ARPC1A, MARVELD3, TBC1D30

Column: 41467_2023_37353_MOESM10_ESM.xlsx-Sheet1-Unnamed_76
Caption: used for each cell class at each classification layer are provided in Supplementary Data **7**  Supplementary Dataset 7
Genes (127): TCOF1, APOL1, RABGGTB, HLA-DRB5, DNAJB4, TBX3, CALB2, RAB11FIP1, NANS, ACAP1, MYCT1, GPATCH4, NFIX, TSPAN13, BATF3, TP53I11, GSE1, CD70, KCNMA1, TIMP1, PARD3, EPHA2, SCCPDH, SEL1L, VIM, CD36, MDM2, IL18, EPB41L2, RBM4, ARID3A, AFAP1, SPECC1, NXN, GAL, PRKAG2, HLA-DRA, SIGMAR1, SEPTIN1, MGMT, SCN9A, ICAM1, LGALS3, SFRP4, AEBP1, EFEMP2, CCL5, S100P, AP1S1, GPNMB, PRDX4, THY1, CLMP, LRRC26, GJA1, GPR137B, LAPTM4B, AQP3, TNIP1, PRAME, GRAMD2B, LIX1L, TRMT61A, DGKZ, RBP1, MYEOV, GNAQ, CCDC28B, ECI2, MBOAT2, DSG2, SERPINH1, PLIN2, NXPH4, SLC48A1, ZYX, KLF5, ST6GALNAC2, F12, SRPX, EIF5A2, H1-1, MCU, PHPT1, MUC1, LCN2, SCNM1, SERPINF1, POP7, MYO1G, PDAP1, CD82, ZNF217, SAPCD2, ZNF703, SLC20A1, C1QL1, NEBL, THBS1, DGKA, EDN1, NAA10, CNP, DSEL, SFRP2, PPP1R35, DAAM2, TINAGL1, NKG7, RHOF, CXCR3, PARP10, ATXN1, HEG1, TAOK3, LRR1, S100A3, APOE, GMDS, PMEPA1, SLCO2B1, QPCT, SFRP1, CSRP2, CMTM3, KCNG1, NUAK2

Column: 41467_2023_37353_MOESM10_ESM.xlsx-Sheet1-Unnamed_77
Caption: used for each cell class at each classification layer are provided in Supplementary Data **7**  Supplementary Dataset 7
Genes (128): MAL2, NFIA, AEBP1, MACROH2A2, MYO1B, TBX21, BAMBI, TFCP2, ELF1, LOXL2, TPST1, CUBN, CUL4B, HLA-DRB1, QSOX1, MSH6, MFAP5, RNF24, SDC2, AP1S1, SOD3, PLEKHF2, DAAM2, POP7, THSD7A, YBX3, STARD10, SPATC1L, UGCG, CTSL, PBX1, GAS6, RSPO3, FAAH2, SPP1, RAB17, DIPK1A, LOXL3, MBOAT2, PAQR8, SRM, EBP, SYK, TMEM176B, RAB38, CCL2, AJUBA, TEAD2, OSTF1, LACTB, MTHFD1, DCAF10, NES, NAA10, FERMT1, INHBB, AIF1L, B4GALT1, PLAT, APOE, EPS8L2, STRBP, SAMD5, PLAAT4, IGFBP7, CAMK2G, ELN, KAT6B, CD163L1, MRPS23, LPAR1, DST, TPST2, AQP3, INSIG1, SLC7A5, PXK, RIOK3, PMP22, PDCD4, KRT8, FBXO17, DPP7, CAVIN3, NF2, KLHL23, CCN2, CCND2, TES, GREM1, PILRA, CAPG, MELTF, SAV1, SPECC1, MYCT1, BAG2, TRIP6, LURAP1L, VAMP3, KMT2C, TNFRSF13B, VPREB3, TRPS1, NRARP, IKZF1, ZNF22, CLN8, NREP, NFE2L3, KLF2, NDFIP2, CDK19, GBP2, STOML2, SORD, SPNS3, SNX10, PRSS23, SHD, FRMD4A, MISP, POLR2J, IL11, CDH19, LAGE3, SCD, CFP

Column: 41467_2023_37353_MOESM10_ESM.xlsx-Sheet1-Unnamed_78
Caption: used for each cell class at each classification layer are provided in Supplementary Data **7**  Supplementary Dataset 7
Genes (128): CCDC88A, DNAH14, GNG11, PDGFRA, PYGL, RAI14, SIRPA, CAMK2N1, BSPRY, PACSIN3, TNS3, RAB38, PYGB, FBLIM1, PELI1, IRF7, PAG1, PCOLCE, NAV3, COL8A1, CD9, ROGDI, PTDSS2, PCSK2, STMN1, UPP1, TNFRSF13C, SLC7A11, IL1R1, EIF4EBP1, A1BG, SAMD11, AP1M2, CDK6, GLIS3, TCEAL3, SGK1, ARAP2, CAVIN3, ABCC4, PAQR8, CD163L1, FABP6, TACSTD2, NAMPT, SPOCK1, CFL2, SKAP1, DAAM1, IL32, BCL2L1, BZW2, TRAF4, KLK6, BPGM, ZDHHC12, RDX, NINJ1, MAL2, MAP7D3, CAV1, NRXN3, LAIR2, GAS6, LY6K, IL2RB, POLR2J, FXYD5, SCNN1A, CLIC4, UBL4A, CMTM3, SH3KBP1, MRC1, GPR146, CLEC10A, SLC31A2, RCAN1, CNRIP1, ELN, AFDN, TIMP3, KCNS3, TMIGD2, CEP78, ENDOD1, HAGHL, SURF6, ARHGAP32, AP1S1, KLF4, LARP6, NME2, KLHL32, ARL4A, ADAM19, AK1, TFCP2, AJUBA, RAB11FIP1, IL13RA1, POLB, HLA-DQA1, CTSW, TPM2, TMEM45B, BEX4, PLLP, ZNF703, EVI2B, GNG2, SPRING1, MAP4K5, LAGE3, CUX1, CDKN2C, CDR2L, GPX7, RGCC, NNMT, SERPINE1, CCNA2, PTPMT1, AP1S2, PLEKHO1, SMIM14, BEX2, CCNE1

Column: 41467_2023_37353_MOESM10_ESM.xlsx-Sheet1-Unnamed_79
Caption: used for each cell class at each classification layer are provided in Supplementary Data **7**  Supplementary Dataset 7
Genes (120): SH3BGRL2, TINAGL1, PTPRS, NXPH4, MICAL2, NRP1, LIX1L, ASPHD1, TTC38, HSPB1, POLD2, ZNF467, HSD17B1, CTSH, TMEM45B, VCAN, RAB31, ASPH, TBXAS1, ACTN4, IFNAR2, SHISA4, PTMS, WDR54, SOX9, QPCT, SPOCK1, DHRS3, STRBP, ITGA5, CCDC80, TGFA, SATB2, CYBB, KCNS3, AQP1, SPARC, FCHO1, BMAL2, LPCAT2, TOB1, C1orf21, CDK19, MUC1, POLR2J, ARID3A, HSBP1L1, NPDC1, SPECC1, MRGBP, AIG1, TMEM8B, MEIS2, DST, GSN, GALNT10, PPM1J, CAV2, G6PD, COL1A2, COQ5, NHERF1, CHID1, SEPTIN9, CYC1, CCDC28B, ACSL5, SERPINE2, ANKRD28, HLA-DQB1, AMIGO2, APOA1, ZWILCH, CXXC5, PTGES2, CALU, DDR2, CDH3, IKZF3, FBP1, SNAI2, EFNB2, BCL2L1, FAM171A1, FUOM, WWTR1, PRC1, CLMN, SOX10, TBC1D10C, TGFB1I1, CCN5, ATP1B1, GATA3, NREP, CLIC2, DAAM1, ERBB2, SKP2, RBP4, ATAD2, CALB1, BDNF, THSD7A, AIP, ENDOV, EIF4EBP1, SYNE2, IL17RC, BTG3, LETM2, CAV1, ALDH1A1, TFPI2, EVA1A, TSPAN15, ID2, NBL1, EIF2S3, POLB

Column: 41467_2023_37353_MOESM10_ESM.xlsx-Sheet1-Unnamed_80
Caption: used for each cell class at each classification layer are provided in Supplementary Data **7**  Supplementary Dataset 7
Genes (121): BIRC3, IDH2, SH2D4A, TFPT, NCOA3, LMTK3, EPN3, COL5A1, DYNC2I2, FBLN2, GJB5, COL18A1, MBNL3, FTSJ1, MBOAT2, PGM1, NKAIN2, CREM, ZC3H12A, MKNK2, CD248, RAB3B, PCCA, IFI6, RCE1, ENOSF1, PRDM1, CALU, ZYX, BCAM, CFP, CD79B, TCF4, TCEAL3, TC2N, TRPM2, ST14, DCN, TBX3, HPCAL1, GCSH, BRI3, SLC16A3, A2M, EI24, FJX1, AQP1, CCDC86, GJA1, FBXO32, PRSS23, NOP14, MNAT1, ZFAT, STMN3, SYK, FAH, HSPB6, GSTO2, NR2F6, TNS4, CALD1, PRKAG2, GALNT18, STEAP1, ABCA1, PLOD2, INHBA, PEX39, TRMT6, C19orf12, BST2, IDS, SERPINE1, RAMP3, TIMP1, UBE2L6, RAB38, COL9A3, MCU, DPYSL2, SEPTIN1, CAV1, TEAD2, TPP1, CEP170, ADAM28, NEXN, HLA-DMB, MYC, NUCB2, SAV1, WLS, TIMP3, SH3YL1, LAPTM4B, NUDCD1, EREG, EPB41L3, CD7, MEST, LYPD1, PIM1, GCLC, ASXL1, ARID5B, GNA15, CPE, NR4A1, MYO6, MLPH, RRAGD, SLC44A2, SGCE, TP53I13, SLC39A4, CENPQ, DNPH1, ASPH, SQLE, SPOCK1

Column: 41467_2023_37353_MOESM10_ESM.xlsx-Sheet1-Unnamed_81
Caption: used for each cell class at each classification layer are provided in Supplementary Data **7**  Supplementary Dataset 7
Genes (121): DCAF10, F12, CDC42EP3, ATM, EFNA5, NTN4, POLR1G, H2BC21, ITGA5, SLC35F2, LGI4, GNG11, ARL5B, WLS, KMT2C, GPX2, LMO2, PARP10, CFP, RASSF7, MAGEA10, AKR1B1, HNMT, MMP2, MSH6, LRATD2, ZDHHC12, RNF145, TIMM22, PCOLCE, PLVAP, FOXA2, IQGAP2, HSPA1A, CADM4, FAM20C, CCL2, NFIX, PTPRK, SCG5, FBLIM1, CST7, CDR2L, PID1, PTN, RARRES2, SLC12A2, SPDEF, RCAN1, HLA-DMA, UGCG, AIFM2, KLF4, OLR1, ATRX, SLC25A37, HSD17B11, TOB1, MET, MIB2, CHCHD3, RUNX3, PHLDA3, DPH3, KIF9, KHDRBS3, CD59, PSMB5, ITGA2, TMEM167A, KNL1, HOXB2, UCP2, TMEM134, TFF1, HSD17B1, NDN, PYGL, TMEM176B, CD70, RHEB, ADM, GMDS, DPYSL2, RAB3B, PALLD, BAMBI, ASRGL1, FADS3, CEMIP2, LSR, STOML2, MBP, TCF4, EXOSC4, SULF2, TRIM16, CRIP2, BACE2, HEG1, BIK, CSF2RB, KLHL32, ITM2C, ATOSA, RNF139, C4BPB, TM7SF2, PCBD1, DIAPH3, FKBP5, MTRF1L, BCL11B, RAMP3, NAMPT, BCAP29, SLC6A8, ATOH8, ASS1, TNFAIP2, CYC1

Column: 41467_2023_37353_MOESM10_ESM.xlsx-Sheet1-Unnamed_82
Caption: used for each cell class at each classification layer are provided in Supplementary Data **7**  Supplementary Dataset 7
Genes (118): CDH3, NFATC2, MRPL46, FLNA, KIF22, KRT81, RBPMS, PLAU, ECE1, RARRES2, PCBD1, RAB38, PXMP2, FPR1, DSC2, TGFB1I1, PDK4, FAM107B, KAT6B, RAB11FIP1, TUBA1C, MARCKSL1, SLC31A2, PPIL1, CRABP2, HOXB2, DMKN, S100A1, ERI1, SUSD1, LAMB1, CCDC28B, MGAT4A, RFK, SMIM22, AGR2, PARD6B, ZFAT, ISCA2, ITGB7, STOML2, DIAPH2, COMTD1, CALD1, TFPI2, AIG1, BMAL2, TTC39C, DSTN, SGK1, NF2, DAB2, ROGDI, CDK19, PLAT, ZNF503, ELMO1, KLHL42, LUZP1, MT1E, PKN1, TRNP1, ACAA2, CALU, FXYD1, GDF15, CYC1, DGAT1, PRAME, SIT1, MDFI, MLANA, HLA-DPA1, NIBAN3, TRIM37, PGD, MORC4, AP1S2, PTDSS2, LRPPRC, EVL, CXXC5, PKIG, FAM89B, TOLLIP, LRRC61, CFP, VOPP1, MDM2, MESP1, SYPL1, ABLIM1, ITPRIPL2, NCAM1, TMSB15B, TSPAN5, SEC13, P4HA2, PLEKHO1, DNAJC4, CD36, CTNNAL1, RASA1, DUSP4, WSB2, MBNL3, SAC3D1, SMS, MPPE1, CXCL14, ATP1B1, GADD45A, AGPAT2, RAB3GAP1, LIMS2, CAT, CAPRIN2, AKR1B1

Column: 41467_2023_37353_MOESM10_ESM.xlsx-Sheet1-Unnamed_83
Caption: used for each cell class at each classification layer are provided in Supplementary Data **7**  Supplementary Dataset 7
Genes (124): SLC35A3, CKS2, CALU, MGAT4A, DIAPH2, MDFIC, SNAI2, NREP, ICOS, TPM2, PPIL1, CTHRC1, TMEM176B, MAP7, GPR87, STRBP, ELL2, HDAC7, CALCRL, SMURF2, PKP2, RAB3D, CXADR, EIF4EBP1, DDX6, FARP1, PDK4, BMAL2, TMEM141, GSN, EMB, AP1S2, ACSL3, HOMER2, TMEM52, MRPS16, STAG2, NFATC1, ARID5B, AKR1B1, LGALS3BP, NDFIP2, PBX1, ITPR2, CCDC74A, SLC2A1, IGFBP3, PRDX4, SCD, SPINK1, MIA, TPD52, CXXC5, KCNN4, STOML2, ASAH1, B3GAT3, ADAMTS1, PODXL2, COX5A, PAPPA, SLC25A29, HYCC1, CEBPD, PARP10, PPP2R5C, SEPTIN1, KCNG1, SDC4, PPP1R14A, PYCARD, CAMK2N1, CDKN2C, S100B, HLA-DPB1, RAB40B, PHF19, TFPI2, TTC39C, ACSL5, C1orf116, FOSL2, KRT81, MATR3, DIAPH3, CD40, TYSND1, CAV2, FADD, HOXB2, CHKA, PLTP, PITX1, NUCB2, PDE4DIP, PFKFB3, DSP, NUDCD1, CLU, CST7, ST14, GDF15, ETS2, DHRS3, ID2, CYB561, RHEB, GCNT3, CD1E, FKBP2, SPINT1, BMP7, SPIB, HNMT, PDGFRB, SPI1, NKAIN2, LY6K, MMP19, UBE2E3, MIGA1, LARP6, CYBB, KCNMA1

Column: 41467_2023_37353_MOESM10_ESM.xlsx-Sheet1-Unnamed_84
Caption: used for each cell class at each classification layer are provided in Supplementary Data **7**  Supplementary Dataset 7
Genes (121): UBR2, TMA16, PKIG, PTPRK, LY6K, FBL, HPCAL1, AKAP12, NMB, EMB, NREP, CNOT8, UBE2S, F2R, HOXA9, MECOM, ST6GALNAC4, PDZD8, CCNC, CEBPD, CD81, PRSS21, CNDP2, PLBD1, GALNT2, PRDX4, IFI16, BATF, RAB38, TRIM47, BHLHE41, PLOD2, NCOA3, DMKN, RAB37, MAP7, TUBA4A, PKIB, HHEX, VAV3, EFEMP2, CAV1, MPEG1, PHACTR2, CFD, ARPC5L, MDFI, PIP, SORL1, GFRA1, CALD1, CADM4, NLRP3, CITED2, PNISR, PODXL, TUBA1A, FAM241A, POF1B, S100A4, SMARCD2, DAB2, TCEAL4, NHERF1, DBNDD1, KCNK6, RABL6, RRAGD, CADM2, LILRA4, HSD17B1, LHX1, STAG2, RBM27, APMAP, NDFIP2, TFAP2A, GLIPR1, PRXL2A, SMS, TRIM2, LYPD1, COQ5, NEBL, ST6GALNAC1, RHOF, OXCT1, RASGRP1, WNT7A, TMEM8B, AHNAK2, PHLDA1, IDH2, TMEM141, WFDC2, FEM1B, SYNJ2, PLEKHA5, IFITM2, KLK10, SDC3, DECR1, ETS1, MEIS2, MAP4K5, ERICH1, CTNNAL1, B4GALT1, FAM89A, PLAT, KLHDC3, IKBIP, CFP, SIRPG, TMEM176A, YIF1A, SLC9D1, TRNP1, SCD, CENPM, PDGFC

Column: 41467_2023_37353_MOESM10_ESM.xlsx-Sheet1-Unnamed_85
Caption: used for each cell class at each classification layer are provided in Supplementary Data **7**  Supplementary Dataset 7
Genes (123): COL4A2, LYN, CADM1, UGCG, MS4A6A, ADAM28, SCML1, HEG1, CLIC3, RARRES2, SUDS3, NEK6, RGS2, ACOT9, MYH10, PKIB, WNT5B, HPGD, ERICH1, YBX3, TPP1, TXNDC11, ANPEP, GAMT, WLS, PSAT1, RUNX3, SNF8, KRT6A, NUP107, NETO2, ASS1, IGFBP7, CRYAB, UXS1, FUOM, TM7SF2, GSE1, SRGAP1, PKP3, MIDN, CAVIN3, GPC1, HAS3, CAMSAP2, NHERF1, HIVEP3, NPW, ROCK2, DHRS4, HACD2, PRDX4, TUSC3, DHRS3, AGPAT4, SEZ6L2, CCNB1IP1, FADS1, GIMAP7, RAB11FIP1, TBC1D4, CLEC11A, MXRA5, TCEAL4, BET1L, PRKCA, MORF4L2, HOOK1, SSNA1, PRPSAP2, ITPR2, PDLIM1, SLC39A3, ISYNA1, RAC2, STC2, TNS4, ID3, PLEKHO1, SLK, EPAS1, ETS1, KLK6, RHEB, SYK, SLC39A4, PODXL, MAP7, SIPA1L1, DYNC2I2, MEX3A, PHF19, CCDC9B, CDK2AP2, DERL3, SLC30A1, FAM89A, TPM2, RAC3, SNX3, MIS18BP1, KLF10, TTYH1, SH3BGRL2, ITPRIPL2, CD9, VCAN, BCAM, RORA, NAV1, GZMM, POLR3A, SDS, WAS, BCAS4, PMP22, NNMT, CDA, SACK1A, MAP4K1, UGP2, SERPINE2, ZDHHC12

Column: 41467_2023_37353_MOESM10_ESM.xlsx-Sheet1-Unnamed_86
Caption: used for each cell class at each classification layer are provided in Supplementary Data **7**  Supplementary Dataset 7
Genes (116): SOX2, PSMB7, RFLNB, SELENBP1, KDM5B, GNG7, PGM2, HMGB3, MECOM, ISG20, ASB1, MEX3A, SPTBN1, CDKN2A, CLMP, TNFRSF17, DCPS, SYNJ2, CXCL3, NR2F1, GLIPR1, ATF7IP2, FBL, TSPAN5, SMS, IMPACT, CAPRIN2, S100A14, ARL16, UCHL5, LAMC2, THOC3, ABHD17A, BIK, SH3YL1, HOOK3, STMN3, GIMAP4, BICD1, NCEH1, COL18A1, IGFBP7, LLGL2, SRPX, ITGA3, SLAMF1, FARP1, PRTFDC1, ASAH1, TIMP3, PRLR, STX7, MORF4L2, TMEM52, BEX3, SERPINE1, CDIP1, ASAP1, FBXO25, MOK, TMEM8B, DDAH1, GOLT1B, TIMM10, GINS2, CDK6, MTMR11, AKR1C3, SLC41A2, GATA3, IRF7, CACNA2D1, PLEK2, UVRAG, SNRPN, KLF10, RAC2, CDH3, MPPE1, EFEMP1, TUBB4B, TNFRSF21, MIMS2, SPI1, C1orf21, FRMD6, MARVELD3, RAB30, CALD1, SFRP1, TFF3, SURF2, QKI, TMEM176B, PTMS, S100A1, DMAC2L, SDSL, RIN3, NPM3, ZBTB38, DPYSL3, FIBCD1, TC2N, BEX4, MSH6, CTXN1, GPRC5A, UACA, TIMM8A, SYDE1, ARHGAP5, SLC25A29, STRBP, ZDHHC12, MDFI

Column: 41467_2023_37353_MOESM10_ESM.xlsx-Sheet1-Unnamed_87
Caption: used for each cell class at each classification layer are provided in Supplementary Data **7**  Supplementary Dataset 7
Genes (119): PPP1R14A, VWA1, NAA10, ERBB3, NNMT, GADD45G, MAGEA3, RNF139, MIMS2, AMIGO2, RB1CC1, PDZK1IP1, FKBP10, NECTIN2, SPOCK1, ATP6AP2, MATR3, PTGDS, SCT, PRDX4, HAUS2, NRGN, LOXL2, FIBCD1, ARPC5L, PIP4K2A, SYK, UTRN, HOOK3, GTF2F1, SH2D4A, MDFIC, GALNT3, PGM2, FCER2, TTN, COL12A1, NKD2, RAPGEF5, GRINA, ST6GALNAC4, ADM, GIMAP7, RAC3, NOP16, IL32, EBNA1BP2, CEBPD, CD58, FST, CLGN, RNF135, MS4A6A, PRAME, QKI, SURF2, PAPSS2, ADD3, SORD, ST3GAL4, CDH1, GIMAP6, THBD, JAK2, GOLM1, HMOX1, CYC1, CLMB, SMARCA2, MFAP2, SOX10, A1BG, SOWAHC, S100B, TCF4, SHISA4, MRPL51, CANT1, RARRES2, AK1, NRG1, MATK, POU2AF1, AGPAT2, ENDOV, PKP2, EPAS1, NES, PEBP1, FKBP1B, PRKCA, TCEAL3, TMEM208, DLL3, TMC5, TMEM176A, ANXA6, A2M, NECTIN1, APEX1, CYP2S1, PKP3, PAK1, EVA1A, CBY1, HMGB3, MARVELD3, NAV2, ARL4C, EHD2, PSAT1, STEAP1, GFOD1, NCLN, LMCD1, VAMP5, TIMP1, SAMD9L, GTSE1

Column: 41467_2023_37353_MOESM10_ESM.xlsx-Sheet1-Unnamed_88
Caption: used for each cell class at each classification layer are provided in Supplementary Data **7**  Supplementary Dataset 7
Genes (118): SLC38A1, MLF2, IL6ST, SMC2, HOMER3, MDN1, TRPM2, S100A3, NDFIP2, SDC3, VAMP8, LRIF1, COL18A1, APIP, BAMBI, ALOX5AP, TRIM22, EZR, SNAI2, JAK2, MTA1, MYO1F, PDRG1, KCTD1, BDNF, SPIB, SH3YL1, EGFR, DNAAF2, HID1, ZNF677, HSPA1A, KRT18, KLC3, TM4SF1, GSTM3, GAS6, LAT, HACD4, ITM2A, RILP, P4HB, NAA10, PRCP, MT1A, TMEM141, SNCA, OLR1, HOMER2, AHR, LYN, MSI2, CREB5, TINAGL1, PTGES, NXN, MXRA8, MRPL2, MS4A4A, HRAS, STEAP1, UGCG, C9orf72, HBEGF, FAM117A, ADAMTS1, FADS3, STAT5B, NFE2L3, TRIM16, WNT5A, GSE1, CCN2, CYB561, AKT1S1, DNAJC1, CREG1, AK1, TMEM98, MMD, FAM120AOS, SLC1A4, LAGE3, PCBP4, SLC35F3, CLDN4, NOSTRIN, TMEM158, RBPMS, TXNRD2, TRIP6, SMAGP, KCNMA1, RAB25, VSIG4, FNTA, TLE1, THOC1, INPP5F, NES, CYP1B1, MXRA5, GLIPR1, IL3RA, ITGA2, PYCARD, GOLGB1, BAIAP2L1, ID2, TMEM45B, PXMP2, RAPGEF5, MIGA1, CD82, PRF1, FASN, ENO2, NIBAN3

Column: 41467_2023_37353_MOESM10_ESM.xlsx-Sheet1-Unnamed_89
Caption: used for each cell class at each classification layer are provided in Supplementary Data **7**  Supplementary Dataset 7
Genes (117): PLEKHA5, LOX, ADD3, MAPK13, H1-0, COL6A1, SKAP2, LMO4, CDH23, IMMP1L, EMP1, LAGE3, CHN2, C9orf72, GSN, FLNC, SPINT2, ARHGDIB, CCDC137, MARCHF3, CSRP2, TSPAN7, SLC2A1, CCDC74A, GCHFR, THBS2, SEMA7A, PTGR1, SPECC1, MS4A7, BNIP3, ENDOV, PTMS, RAB20, SH3BGRL, TUBB4B, STOML2, EPS8L2, TNS4, CCDC57, SSBP4, NUCB2, THOC1, KHDRBS3, FUZ, TLE4, PTGDS, PYCARD, SERPINE2, SOX15, GPRIN3, NAV1, TRAM2, RAB25, BACE2, DYNC2I2, TLN1, MGAT4A, CBR3, DPYSL3, ERBB3, KYNU, NREP, CD151, IDH3A, RABL6, ATOX1, TNNT1, BLNK, DEGS2, MBOAT7, S100B, GAS6, CHPT1, PYDC1, FOXD1, CD22, AVPI1, SNRNP40, SKIL, GMNN, EPB41L2, SLC26A2, BAMBI, GALNT18, CREB5, ATP6AP1, ENHO, UPK3A, MRPL23, AK4, GNG2, SEPTIN5, DSP, GATA3, EPB41L3, TMEM158, SEC11C, ANKRD28, EIF4EBP1, NRP2, CASP1, CNRIP1, SRPX, MYL9, WFDC2, YAP1, ZNF652, S1PR5, LCP2, ZEB2, GAA, SDCBP, FOXA1, ITGA6, DNAAF2, HSPH1

Column: 41467_2023_37353_MOESM10_ESM.xlsx-Sheet1-Unnamed_90
Caption: used for each cell class at each classification layer are provided in Supplementary Data **7**  Supplementary Dataset 7
Genes (117): MAP7D3, CYLD, INPP5F, MISP, CRYZ, ESRP1, CLDN7, PDE1C, HMGA1, MRPL23, CCNYL1, ZNF703, TPD52L1, TOX3, NCOA3, TSPAN8, RUNX1, CDH1, PKP2, ADA, MPP1, CLIC3, CAPG, STC2, STK17A, NISCH, MAGED2, FBLIM1, ZHX1, FUZ, SMOC2, ARCN1, CIBAR1, MARCKS, HIPK2, PKN1, HLA-DRB5, FBXO25, FEZ1, SCML1, C1orf198, DAB2, KLRB1, IL18, CDC50A, PKP3, RAB11FIP1, ADAMTS1, NKG7, TSC22D3, ZFAND5, NPDC1, GRK6, SNX9, ASPH, FGFR1, NES, UCHL1, HBEGF, IL7R, FAM107B, DYNLT2B, SAE1, FOXN3, FUOM, CAT, ZDHHC12, CAMK1, LAPTM4B, DUSP5, PKIG, COL4A1, RBP1, ENDOG, VPS13A, STRBP, HOXB7, SFN, RGCC, COL6A2, VRK1, ASCL2, GNAQ, UBE2R2, HSD17B1, SPAG4, MAP3K13, LMAN1, MPRIP, ADAP1, ITGB4, MAP1A, SLC43A3, MRPS6, SLCO2B1, AGTPBP1, CD79A, CHN2, NRGN, MATR3, KLF10, DIPK2B, CCDC34, TLCD1, DPP8, PTPRF, LRATD2, CFLAR, GNG12, TRIM16, NDUFB8, PSMB8, BCAT1, SEZ6L2, NRP1, SFRP1, EPCAM

Column: 41467_2023_37353_MOESM10_ESM.xlsx-Sheet1-Unnamed_91
Caption: used for each cell class at each classification layer are provided in Supplementary Data **7**  Supplementary Dataset 7
Genes (118): PTBP3, MAP3K8, KLHL5, FAM114A1, PTGES, CTSC, PHLDA2, CMTM7, BBS4, TMEM106C, RAB31, TNC, STARD3, POU2F2, SPINT1, ST6GALNAC4, RARRES2, CDH13, NEU1, SIGIRR, RAB3B, KCNMB4, BMPR2, ADORA2B, NCOA3, LXN, ETS2, H1-5, TESC, SPR, CXXC5, LRRC26, CD27, TSN, BMAL2, PCBP4, GNG4, NTMT1, ITGA6, MPEG1, CYP2S1, STOM, CLIC4, STMN3, CDH6, IKZF1, NET1, TRABD2A, RRBP1, CLMB, FAM107B, TMEM45B, OAF, TMEM156, PDE1C, MAL2, RAB25, OXCT1, SNAPC1, TGFA, HRAS, TRAM2, TPST2, MLLT11, KLRF1, RFTN1, OSBPL1A, ACAP1, SLC45A2, RBPMS2, MRAS, MPHOSPH6, DHRS3, APOBEC3C, LCN2, SYK, TCF19, PGRMC1, GPC3, TLE4, ADAM19, NUP155, ANKRD10, BICDL2, TIMM13, FUZ, IMPA2, ASPH, SLC48A1, DOCK8, NAP1L4, PMEL, ELMO1, SNX10, ST14, CYC1, PSMD7, CTSB, ITM2A, RAB11FIP1, RNASE1, CCNYL1, MACROH2A2, KLRB1, LIG3, RALGPS2, TFPT, PLEKHA2, BATF3, JUP, COL18A1, TEAD2, SSNA1, BCAS4, EFNB2, SGK1, PRR7, TUBA1C

Column: 41467_2023_37353_MOESM10_ESM.xlsx-Sheet1-Unnamed_92
Caption: used for each cell class at each classification layer are provided in Supplementary Data **7**  Supplementary Dataset 7
Genes (121): RASSF4, PIH1D1, FHL1, AK4, PLAAT4, SVIP, UCHL1, KRT8, STOML2, AKNA, KRT5, SAV1, MAK16, PYGL, MYO6, HM13, IGF2BP1, NEK6, SNAPC1, POLR3D, CENPC, RAI14, ARPC1B, CYC1, MMP14, CLEC2B, MMP19, IL18, DDAH1, PVR, TSC22D3, TAPBPL, CLIC3, REPIN1, MS4A6A, VEGFA, CTXN1, ITGA3, PHPT1, TESPA1, NINJ1, CRIP2, AGTPBP1, TUSC1, BRI3BP, TBX2, ERBB3, NRP2, RGS20, ADAM8, MRPL23, NEU1, KIF9, BNIP3, ZNF503, EPS8, STK38L, NEDD4L, PALLD, HRAS, C8orf82, C9orf72, MSR1, BGN, HNRNPLL, CCL2, RRAS, GPRIN3, AIF1L, CFD, GGH, TRIM2, CAMK1, CPT1A, LRRFIP1, MLPH, EEF1A2, RAB3IP, SNCA, UBAC1, H1-3, DLC1, IL11, ZNF217, EVL, NDC80, EXT1, VOPP1, S100A14, CCN5, SLC25A23, SLFN5, AKIP1, FAM89A, RGS2, TMEM176B, ISYNA1, SNX2, AUTS2, VAMP8, FGFBP1, ANXA5, ADAM12, RAD50, IL2RB, PRP4K, ANLN, IRF7, CCDC34, ASPHD1, KLF4, CXXC5, SPIB, GFUS, ZBTB38, TP63, PLSCR4, TCF19, TRAM2, HMOX1, SHISA4

Column: 41467_2023_37353_MOESM10_ESM.xlsx-Sheet1-Unnamed_93
Caption: used for each cell class at each classification layer are provided in Supplementary Data **7**  Supplementary Dataset 7
Genes (116): CYB5A, SNAI2, KLRD1, SLC25A22, RASSF8, IL12RB2, ENO2, HOOK3, SELENOM, PLAU, LRRC26, TSPAN8, SLC1A4, THBD, ETV3, SAV1, BGN, TMEM203, MRPL23, PDGFRL, CRYAB, TMEM9, ERGIC3, OXCT1, PKP3, PLEKHO1, RBP4, JUP, GSN, BMERB1, LAYN, CYB561A3, GLG1, SCT, OAF, CYB561, KRT18, MBOAT7, OPTN, WNT10A, KLF5, HLA-DQA1, HAUS2, CENPN, MYLK, RBM47, NCEH1, DCAF4, FAM241B, ALDH2, SPP1, SUN2, TMEM40, MEGF9, MUC1, COL1A2, CLIC2, PHLDA1, MRC1, EXOSC4, ASAH1, HOXB7, SMCHD1, TLN1, PHLDA2, UROD, CSE1L, CHPT1, SLC25A23, HOXC10, ARL4C, VRK1, THOC1, BOD1L1, SNX10, ABLIM3, GTSE1, MRPL50, MTUS1, MTCH2, G0S2, CRB3, NMU, KMT2E, MXD4, TRIP11, ERGIC2, TPM2, CCR7, PTPN7, TFAP2C, IGFBP7, PTBP3, DHRS7, VPREB3, ANKRD29, LGMN, IMMP1L, MAD1L1, MRPL37, IMPDH1, ELMO1, KIF21A, PTPRE, CD59, SSNA1, GPNMB, GPX8, EGLN3, MAGI2, CHAF1A, STOML2, BCAM, PHACTR2, SP100, BATF

Column: 41467_2023_37353_MOESM10_ESM.xlsx-Sheet1-Unnamed_94
Caption: used for each cell class at each classification layer are provided in Supplementary Data **7**  Supplementary Dataset 7
Genes (117): AUTS2, TPD52, KYNU, STC1, TSPAN5, HIPK2, CD93, TFAP2A, TSPAN15, LETM2, ID2, MYO6, MEST, FSD1, MMP17, CKS2, MXD4, PLAAT3, PRR11, TRIM37, ZNF672, VWA1, CYC1, TEAD2, PTMS, FSTL1, UBASH3B, AKNA, RIOK3, ALYREF, HYI, NUP214, SKAP1, ATP6V1B2, TNFRSF13C, PTBP3, PGM2, FGFR1, MTCH2, NRG1, MPST, PTGES, CHPF, LHX1, PDGFRL, SAP30, NXN, GLIPR2, AEBP1, NUCB2, TUSC3, AFAP1, SDS, LMO7, USH1C, FKBP10, CBS, LIMS1, CTSV, SP100, HSPA1B, ME1, PRMT1, PRXL2B, NUAK2, CRH, ITGB8, REEP6, APOBEC3G, CDCP1, SLC26A2, SPAG4, SYPL1, UBR2, INHBA, SSRP1, IFI27, ADAM8, RHOD, SACK1H, C4BPB, MTUS1, DPP8, IRF7, PRSS3, TSPAN14, TPRN, CTXN1, MYL6B, PKP3, DKK3, TNFRSF10D, TUBB4B, DIAPH3, MEIS3, FAM3C, ESCO1, FKBP11, PHLDA2, CDC42EP4, ITGB4, DAB2, RASSF4, RNH1, MAK16, GATA2, ATP2C1, SORBS2, BACH1, IAH1, EGLN3, GNAI1, RAB20, KLRC1, MAP2K3, EEF1A2, CEBPA

Column: 41467_2023_37353_MOESM10_ESM.xlsx-Sheet1-Unnamed_95
Caption: used for each cell class at each classification layer are provided in Supplementary Data **7**  Supplementary Dataset 7
Genes (115): GSTK1, PMAIP1, MINDY2, CDKN2A, LAMA3, S100A1, SCT, ERBB3, UCHL1, CD4, TERF1, RBCK1, GEM, THOC1, ZWILCH, FUT8, TNS3, CHKA, KRT81, SDSL, CNPY2, GSN, SGCB, MRPL45, SLC4A7, SLC43A3, SHISA4, SLC48A1, SNX24, MPP1, CD7, MEGF9, MDN1, ATL3, PKIB, CTXN1, CKS1B, PLCB4, VIL1, BUB1B, LAMC2, MYL6B, FERMT3, MTPN, RXRA, SVIP, RESF1, EDNRB, FABP6, FAR1, RHOF, SETX, LOXL1, COL5A2, PKP4, MAGI2, ACAP1, MRPL41, CRIP2, PHTF2, VGF, CAB39L, ECI2, EIF4EBP1, PPP1R14B, SULF1, CTNNAL1, ENO2, CCDC34, CD82, DCAF4, TFF1, LSR, MTCH2, CLU, CACNA2D1, RPN2, JUP, TNFRSF10D, PRSS3, GAS6, SSRP1, COL4A2, PLAU, PSMB9, SYK, PAG1, EEPD1, FHL1, ZZZ3, RNF26, ID1, GBP1, BMP4, EED, RAC3, MBOAT2, RCN1, PDE1C, PODXL2, ECI1, PCSK1N, CXADR, GATA2, TTC38, COL1A2, SOX10, TPP1, SPATS2, TSPAN1, GCLC, COL1A1, ZMIZ2, GAA, FGFR1

Column: 41467_2023_37353_MOESM10_ESM.xlsx-Sheet1-Unnamed_96
Caption: used for each cell class at each classification layer are provided in Supplementary Data **7**  Supplementary Dataset 7
Genes (111): NKD2, COA4, RAMP1, SLC2A6, GAMT, LMNA, FCN1, MFAP2, STOML2, PQBP1, BIN2, SCCPDH, COL9A3, RUNX1T1, MORC4, RAB3D, CCDC137, NINJ1, FAM89B, RNF139, SH2D3C, EHF, GRM3, TMEM109, TTC39C, LIPA, ZNF703, DIP2A, SOX17, MYBL1, KNL1, MLEC, FLNC, MEIS2, CYYR1, SLC12A2, PSMB8, CENPB, PCOLCE, NXN, DHX33, PFKFB3, ZDHHC12, FCGRT, PDGFA, MEST, MRPL11, COL11A1, PEBP1, FKBP2, FSTL1, PPP1R14B, EPS8L2, DSG2, LTBP4, IL18, THYN1, LY96, PSAT1, ANKRD9, MEF2A, MCU, PTPN6, HYCC1, STARD3, DDR2, SLCO3A1, HRAS, SLC45A2, PRKCA, L3HYPDH, LYSET, PAM, FYN, NUCB2, GPX2, PKP4, NRP1, FEN1, RBPMS, NUP214, GNG4, PPM1G, SDC2, RHOV, DAB2, DLGAP5, ABHD15, BSG, FST, YIPF5, SPRY2, FKBP5, PSMB7, VEGFB, FSD1, CSRP2, TMSB15B, EMP1, PMM1, GOLIM4, SKAP2, LMO2, GNAI1, NASP, CDK4, MARCHF2, GLIS3, CAPN1, CLDN7, CASP4

Column: 41467_2023_37353_MOESM10_ESM.xlsx-Sheet1-Unnamed_97
Caption: used for each cell class at each classification layer are provided in Supplementary Data **7**  Supplementary Dataset 7
Genes (117): ALOX5AP, HCCS, SRPX, EI24, ALG5, SNCA, SPRED1, DNAJB1, PPP1R18, TES, AHNAK2, BCL11A, KARS1, TESC, TP53I13, AGPAT2, SLC35A3, CSRP2, EBNA1BP2, CMTM3, EPS8L2, CTHRC1, FERMT1, TIMM8A, PRMT2, CLEC4A, LYST, ZSWIM7, TMEM176A, PRAME, CHD3, DEGS2, BTG3, ARPC5L, SCARB2, CEBPG, CREBZF, GSTO1, COBL, ITGB7, DHCR24, SAMD9, TMEM101, SKA3, SEPTIN1, DAB2, JSRP1, NUDCD1, PEX39, NFE2L3, RAB33A, COPS7A, DCT, VCAN, TMEM52, YIF1A, MEGF9, CKS2, AK1, RABIF, TUBA1A, FEZ1, SIGIRR, SKP2, PPP1R14B, DOCK4, KLK10, RHOC, ST14, POFUT4, CLGN, VGF, TSPAN15, PJA2, EIF2S3, EVA1A, ZHX1, TACC1, EDIL3, GEM, TRMT61A, GSN, FXYD3, PFKP, TALDO1, GAL, CAT, PARVA, HMOX1, ZNF652, BOK, HES1, CYB561A3, SCGB1D2, KRCC1, ERG, EPAS1, HIP1, FIBP, AMIGO2, RFLNB, FABP5, ZNF655, SMIM14, FADS1, RBPMS, CD151, NCEH1, RDH11, PAWR, SYCE1L, RXRA, ITGA6, CACNA2D1, S100A9, SETX, SDCBP
